Paper: PMC7921986
Gene lists read by software from the paper's tables and supplementary files (Rummagene). Names were converted to human gene symbols, whatever the organism studied; row order is not kept.

Column: biomedicines-09-00198.nxml--Group
Caption: MMPs are categorized into several types based on their molecular structures and substrate preference (**Table 1**)  Classification of major MMPs and their substrate specificity for ECM componentsCollagenasesMMP-8MMP-13GelatinasesMMP-9StromelysinsMMP-10MMP-11MatrilysinsMMP-26MetalloelastaseMembrane-type MMPsMMP-15MMP-16MMP-17MMP-24
Genes (9): MMP10, MMP13, MMP15, MMP16, MMP17, MMP24, MMP26, MMP8, MMP9
